Paper: PMC2928997
Gene lists read by software from the paper's tables and supplementary files (Rummagene). Names were converted to human gene symbols, whatever the organism studied; row order is not kept.

Column: v1.xml-TABLE_II-Gene_Symbol
Genes (16): SORL1, APOE, MTHFR, BDNF, CST3, APP, PSEN2, TF, IL1B, CHRNB2, NEDD9, PRNP, PSEN1, TFAM, ACE, MAPT
